Paper: PMC6743318
Source: Rummagene, which extracts columns of genes from supplementary tables. Genes are given as human symbols even where the study used another organism, and not in the table's order.

Column: v1.xml-Table_3-Unnamed_0; v1.xml-Table_4-Unnamed_0
Genes (5): FABP1 HAVCR1 IL18 LCN2 ACR
